Paper: PMC13544397
Source: Rummagene, which extracts columns of genes from supplementary tables. Genes are given as human symbols even where the study used another organism, and not in the table's order.

Column: v1.xml-Table_2-Cytokine_Chemokine
Genes (8): CXCL10 CCL18 CCL1 CXCL12 IL10 CCL2 CCL5 IL6
